Paper: PMC4456358
Source: Rummagene, which extracts columns of genes from supplementary tables. Genes are given as human symbols even where the study used another organism, and not in the table's order.

Column: pone.0129931.s005.docx-0-S1_Table_Sequences_of_primers_employed_in_this_study
Caption: which was performed in duplicate. The primers used for the RT-PCR are listed in **S1 Table**  Sequences of primers employed in this study.(DOCX)  Click here for additional data file
Genes (10): ESR1, DHRS7B, CREB3, CD86, BCL2, PRR7, EIF1AY, FDX1, POTED, DNAJC8
